Paper: PMC8261504 (part 39 of 183)
Source: Rummagene, which extracts columns of genes from supplementary tables. Genes are given as human symbols even where the study used another organism, and not in the table's order.

Column: ADVS-8-2101458-s013.xlsx-S_Table_8_3_GSE21032-Unnamed_64
Caption: Supporting Table 8.3  Click here for additional data file
Genes (1385): A1CF, AATF, ABCA6, ABCA8, ABCC3, ABCF2, ABCG1, ABCG2, ACADSB, ACADVL, ACKR1, ACKR3, ACSL1, ACTN2, ACYP1, ADA, ADAM10, ADAM17, ADAM8, ADAM9, ADAMTS7, ADCY6, ADCY9, ADGRE1, ADGRL2, ADH1C, ADK, ADORA2B, ADRA1A, ADRA2B, ADRM1, AEN, AFAP1, AFF2, AFG2B, AGAP1, AGK, AGO2, AGRN, AGT, AHCYL1, AHCYL2, AHNAK2, AK5, AKR7A2, ALAS2, ALCAM, ALDH3A1, ALMS1, ALOX12B, ALOX5AP, AMY1A, AMY2A, ANGPTL4, ANKRD1, ANKRD2, ANKRD35, ANXA3, AP1B1, AP1G1, AP1S2, AP2S1, AP3M1, AP4E1, API5, APLN, APLNR, APLP1, APOA4, APOBEC3B, APOE, AQP9, ARAF, ARHGAP26, ARHGAP31, ARHGDIA, ARHGDIB, ARHGEF2, ARHGEF3, ARNT2, ARPC4, ARRB2, ARRDC2, ARSB, ASAP1, ASF1B, ASH2L, ASPH, ASS1, ATF7, ATG14, ATG2A, ATM, ATP1B1, ATP2A1, ATP2B1, ATP5F1A, ATP5F1C, ATP5MC1, ATP5MC2, ATP6V0C, ATP6V0D2, ATP6V1B2, ATP6V1C1, ATXN1, BARD1, BBC3, BCAT1, BCKDHA, BCL11A, BCL2L1, BCL3, BCL6, BCOR, BEX1, BHLHE22, BHLHE40, BIRC3, BIRC5, BLNK, BLVRB, BMP6, BPNT2, BST1, BTBD3, BTG1, BTK, BUB1, BUB1B, BUB3, BYSL, C17orf58, C19orf25, C19orf53, C1QB, C1QBP, C1QC, C1QTNF1, C1QTNF6, C2, C3orf52, C6orf58, C8G, CACNB4, CADPS, CADPS2, CALB1, CALHM5, CALM1, CAMK2A, CAMK2N1, CANT1, CAP1, CAPN6, CARD11, CARNS1, CASK, CASP4, CAST, CATSPERG, CAV1, CAVIN2, CAVIN3, CBLB, CBX1, CBX2, CCDC125, CCDC144A, CCDC184, CCK, CCL4L1, CCN2, CCN5, CCNB1, CCND2, CCNE2, CCNG1, CCNG2, CCR7, CCSAP, CCT4, CCT6A, CD151, CD200, CD2BP2, CD302, CD34, CD38, CD3E, CD3G, CD5, CD55, CD74, CD80, CD81, CD83, CDC27, CDC50A, CDC5L, CDC6, CDCA3, CDCA7, CDH1, CDH13, CDK1, CDK4, CDK6, CDKL5, CDKN1B, CDKN2B, CDKN2C, CDR2, CDT1, CDX4, CELA2B, CELSR1, CENPA, CENPF, CENPL, CENPM, CENPN, CENPV, CEP112, CEP128, CEP135, CEP57, CEP70, CERS4, CERS6, CES1, CETN2, CFHR3, CHAF1A, CHDH, CHLSN, CHPT1, CIART, CIRBP, CKAP5, CKS1B, CLASP2, CLDN1, CLEC4A, CLEC4M, CLGN, CLIP1, CLMP, CLTA, CMAS, CMPK1, CNPY2, CNR2, COA6, COL11A1, COL15A1, COL1A2, COL23A1, COL8A1, COMT, COPA, COPB2, COPS5, CORO1A, COTL1, COXFA4L2, CP, CPA3, CPE, CPEB4, CREB5, CREM, CRKL, CRYZL1, CSF1, CSF3, CSGALNACT1, CSNK2B, CSRNP1, CSRP2, CST6, CSTF2, CTNNA1, CTPS1, CTSA, CTSB, CTSD, CTSE, CTSG, CTSV, CTTNBP2NL, CUL1, CX3CL1, CXCL3, CYB5D1, CYC1, CYCS, CYFIP1, CYP24A1, CYP26B1, CYP2E1, CYP4A11, CYP4F3, CYSLTR2, CYTH3, DAB2, DAPK3, DCP1B, DCP2, DCTN3, DCUN1D4, DCXR, DDAH2, DDB2, DDIT4, DDX1, DDX39A, DDX46, DEFB4A, DEPDC1B, DESI1, DFFA, DGKD, DGKG, DHCR7, DHRS2, DHRS7, DIDO1, DISP1, DKK1, DLAT, DLK1, DNAJB2, DNAJC27, DNASE2, DNM1, DNMBP, DNPH1, DOCK3, DOCK9, DRC1, DRD5, DSC3, DSP, DST, DSTYK, DTL, DUSP1, DVL2, DYRK4, E2F1, EBAG9, ECI1, EDRF1, EEF1A1, EEF1E1, EFNA4, EFNB2, EGF, EGFR, EGR1, EGR2, EI24, EIF2AK1, EIF2S1, EIF6, ELAPOR1, ELF2, ELF3, ELF4, ELMO1, EMC1, EMILIN2, EMP3, ENPP1, EOMES, EPS8, EPS8L2, EPSTI1, ERCC1, EREG, ERG28, ERICH6, ERN1, ERO1A, ESD, ESR1, ETF1, ETFA, ETS1, EXOC3L1, EXT1, EXTL2, EZH2, F2R, F3, FABP5, FABP7, FADS2, FAIM2, FAM162A, FAM168A, FAM241A, FANCE, FANCG, FANCI, FAP, FAR1, FARSB, FBN1, FBN2, FBP1, FBXL14, FBXL19, FCER1G, FCGRT, FCN1, FDFT1, FDPS, FDX1, FEN1, FEZ2, FGB, FGF12, FGF13, FGF19, FGF22, FGF5, FHIT, FHL2, FKBP11, FKBP1A, FLNB, FMR1, FNIP1, FOS, FOSB, FOXA1, FOXD1, FOXM1, FOXO3, FRAT1, FRAT2, FRK, FSCN1, FST, FURIN, FXR1, FXYD2, FXYD5, FYN, FZD10, G6PC1, G6PC2, GAB2, GABARAPL1, GABARAPL2, GABRE, GABRR1, GADD45A, GAGE4, GAK, GALNT14, GALNT3, GALNT4, GALNT7, GALNT9, GALR1, GALT, GAP43, GARIN5A, GART, GAS1, GAS2, GAS7, GATD3, GBP1, GCLC, GCNT3, GDF15, GEM, GGCT, GGTA1, GID8, GIMAP6, GIT1, GK, GLA, GLRX, GLS, GMIP, GMPR, GNA11, GNA13, GNAI3, GNAL, GNAQ, GNB1, GNG10, GNG2, GNG7, GNMT, GOLGA4, GOT2, GPALPP1, GPD2, GPI, GPR162, GPR18, GPR183, GPR87, GPRC5A, GPSM1, GPX4, GRAMD1A, GRIP1, GRK2, GRN, GSK3B, GSN, GSR, GSTA4, GTSF1L, GZF1, GZMB, H2BC13, H2BC17, H3-3A, H3-3B, H3C10, H3C13, H4C3, H4C5, H4C8, HACL2, HBS1L, HDAC6, HDAC7, HDGF, HDLBP, HEATR1, HELZ2, HEY1, HGD, HGF, HLA-C, HLA-DPA1, HLA-DPB1, HLA-DQA1, HLA-DRB4, HLA-DRB5, HLTF, HMCES, HMGA1, HMGB1, HMOX1, HNRNPA2B1, HNRNPD, HNRNPH1, HNRNPM, HOPX, HOXA1, HOXA4, HOXB5, HPCA, HPGD, HPN, HSF5, HSP90B1, HSPA1A, HSPA4L, HSPA6, HSPA8, HUNK, ICAM2, ICOS, ID2, ID3, IDH2, IDI1, IER2, IER3, IFI27, IFI30, IFI35, IFIT1, IFNA7, IFNA8, IFNG, IFRD1, IFT46, IGF2BP1, IGF2R, IGFBP2, IGFBP3, IGFBP5, IGL, IL13RA1, IL1R1, IL22RA1, IL24, IL2RA, IL2RG, IL3RA, IL6, IL6ST, IL7R, INCENP, INPP5F, INS, INSIG1, INSL4, INTS7, IQGAP1, IQGAP2, IQSEC2, IRAK1, IRAK3, IRAK4, IRF7, IRGM, IRS1, IRS4, IRX1, ISG20, ISYNA1, ITGA2, ITGA8, ITGAD, ITGAX, ITGB1BP1, ITPR2, ITPR3, JAK3, JAKMIP2, JCHAIN, JMY, JUN, KAT6B, KAT8, KCNAB2, KCNH2, KCNH4, KCNJ10, KCNK1, KCNK2, KCNN4, KCP, KCTD14, KHSRP, KIF11, KIF14, KIF21B, KIF4A, KIN, KIR2DS4, KLF10, KLF4, KLF5, KLF6, KLF9, KLHDC3, KLHL3, KLK10, KMT5B, KPNA2, KPRP, KRABD3, KRAS, KRT2, KRT25, KRT3, KRT6B, L1TD1, L3MBTL1, LAD1, LAMA1, LAMB1, LAMC2, LAPTM4B, LARS2, LDLR, LEF1, LEFTY1, LGALS9, LHFPL2, LHX5, LIG1, LIMS1, LIPE, LIPG, LIPT1, LMNA, LNPEP, LOXL1, LPCAT4, LPL, LRATD2, LRG1, LRIG3, LRRC17, LRRC40, LRRN2, LSM3, LSM5, LSS, LTA4H, LTBP2, LTN1, LTO1, LUM, LXN, LYSMD1, LYZL6, MAB21L1, MAB21L4, MACROD1, MAFB, MAG, MAGEA3, MAGED1, MAGEH1, MAGOH, MALL, MALT1, MAML2, MAP1B, MAP2K2, MAP2K3, MAP3K9, MAP4K1, MAPK14, MAPK3, MARCKS, MAST1, MBNL3, MBOAT1, MCM2, MCM7, MDC1, MDM2, ME3, MED1, MED30, MEF2C, MEF2D, MEGF9, MESD, MET, MFAP5, MFGE8, MIA2, MICA, MMP10, MMP15, MMP9, MOBP, MOGS, MORN2, MORN4, MPC2, MPI, MR1, MREG, MRPL20, MRPL42, MRS2, MSH6, MSI2, MSMO1, MTF2, MTHFD1L, MTMR9, MTOR, MTUS2, MUC1, MUC3A, MX1, MXRA8, MYB, MYD88, MYDGF, MYH10, MYH7, MYH7B, MYLIP, MYO15B, MYO1F, MYO7A, MYT1, NAAA, NAGS, NAP1L1, NARS1, NASP, NCKAP1L, NCOA1, NCOA7, NCSTN, NDC80, NDRG1, NDUFA12, NDUFA7, NDUFC1, NDUFS1, NDUFS2, NDUFS4, NECTIN4, NEFL, NELFB, NELFE, NEMP1, NETO2, NFE2, NFE2L3, NFKBIA, NFKBIE, NFKBIZ, NFYB, NHLH1, NHP2, NIBAN2, NKTR, NKX2-5, NKX3-1, NLN, NLRP1, NMB, NME3, NOD2, NOL12, NOP53, NOVA2, NPC1, NPIPB3, NPM1, NPR2, NPTX2, NPW, NR1I3, NRCAM, NREP, NRK, NRP2, NRSN1, NSD1, NUAK2, NUB1, NUDT1, NUDT21, NUP107, NUP188, NUP43, NUP62, NUP93, NUPR1, OAS2, OAZ2, OCLN, OGFR, OGG1, OLA1, OR10J5, OR4M2, OR52B4, OR7G2, ORAI3, ORC4, OSBPL6, OVOL2, OXT, P2RY10, P4HA1, PABPC1, PAFAH2, PAICS, PAK1, PALM, PAN3, PANX1, PARP9, PATZ1, PAX6, PCBP3, PCDH9, PCDHA9, PCED1B, PCNT, PCSK1, PCYT1A, PCYT1B, PDCD10, PDE1B, PDE4C, PDE8A, PDGFB, PDGFRA, PDGFRL, PDIA2, PDK1, PDLIM4, PDPK1, PDZD11, PEBP1, PECR, PELI1, PEX11G, PFN2, PGK1, PGRMC1, PGS1, PHACTR2, PHLPP2, PHOX2B, PI3, PICALM, PIEZO2, PIGA, PIGP, PIK3C2A, PIK3CA, PIK3CD, PIK3R1, PIK3R3, PIM1, PIN1, PIP4K2B, PITPNA, PITX2, PKD2, PKIG, PKM, PLA2G12A, PLA2G2D, PLA2G4E, PLCG1, PLD2, PLD3, PLEC, PLEK, PLEK2, PLEKHS1, PLGRKT, PLIN4, PLK1, PLK3, PLPP3, PLSCR1, PLXNA1, PMM1, PMPCB, PNP, POC1A, POLA2, POLE, POLR1E, POLR2A, POLR2I, PON3, PPA1, PPARA, PPFIBP1, PPID, PPIF, PPP1CA, PPP1R10, PPP1R15A, PPP1R16B, PPP1R1A, PPP2R3C, PPP2R5A, PPP2R5B, PPP3CA, PPP3CC, PPWD1, PRDM4, PRELID3B, PRIM2, PRKAB1, PRKAB2, PRKAR2A, PRKCB, PRKCD, PRKCSH, PRLR, PRM2, PRMT2IP, PRPF40A, PRSS58, PRUNE1, PSAPL1, PSAT1, PSIP1, PSMA6, PSMB1, PSMB3, PSMB9, PSMC1, PSMC4, PSMC6, PSMD1, PSMD2, PSMD3, PSMD4, PSMD6, PSMD7, PSMD8, PSME2, PSME3, PSMF1, PTDSS1, PTGER4, PTGES2, PTGS1, PTGS2, PTK6, PTK7, PTPN13, PTPRG, PTPRU, PTX4, PUDP, PUM3, PXMP2, PXN, QSOX1, RAB14, RAB1A, RAB35, RAB3D, RAB3GAP1, RABEP2, RAC1, RAC2, RACGAP1, RAD51, RAD51B, RAE1, RAF1, RALB, RAP1B, RAP2A, RARRES1, RARRES2, RASA4, RASD1, RASGEF1A, RASGRP3, RASIP1, RB1, RBAK, RBL2, RBM26, RBM39, RBM5, RBPMS, RBX1, RDH11, RDH16, RELA, RELN, REV3L, RFC2, RFC5, RGS2, RGS22, RGS5, RHOC, RIN2, RIT1, RNASE4, RNASE6, RNASET2, RNF43, ROMO1, RPA2, RPIA, RPL18A, RPL26, RPL26L1, RPL30, RPL37, RPL3L, RPL7A, RPS11, RPS2, RPS20, RPS25, RPS27A, RPS6KA3, RPS6KA4, RPS6KB1, RPS6KB2, RRAGC, RSAD2, RSRC2, RSU1, RUBCNL, RYR3, S100A10, S100A3, S100A8, S100B, SAFB2, SAMHD1, SAP30, SAT1, SCAMP4, SCAND1, SCD, SCGB1A1, SDC4, SEC61A1, SELENBP1, SELENOM, SELENOW, SEMA3A, SEMA4A, SEMA4D, SENP2, SERPINA1, SERTAD3, SEZ6L, SF1, SF3A3, SF3B6, SFPQ, SFRP2, SGK1, SGO2, SGPP2, SGTA, SH2B2, SH2D2A, SH3BGR, SH3BP4, SH3YL1, SHC3, SHMT1, SHROOM2, SIAH1, SIDT2, SIGLEC1, SIK1, SIPA1L2, SIRT1, SLC11A1, SLC15A3, SLC23A2, SLC25A10, SLC25A37, SLC25A46, SLC25A51, SLC25A6, SLC2A1, SLC2A2, SLC2A3, SLC30A9, SLC31A2, SLC35A2, SLC35B1, SLC35D1, SLC35D2, SLC39A10, SLC44A2, SLC49A4, SLC4A1, SLC4A7, SLC5A3, SLC6A1, SLC6A3, SLC7A1, SLC7A11, SLC9B2, SLN, SLPI, SLU7, SMAD3, SMAD7, SMAD9, SMARCA4, SMC4, SMOX, SMPD1, SMR3B, SNCAIP, SNRNP27, SNRPF, SNTB2, SOCS1, SOCS3, SOD2, SOS1, SOS2, SOX9, SPAG8, SPARC, SPC24, SPINK2, SPINT2, SPIRE1, SPP1, SPRR1A, SPTSSA, SQLE, SRPRB, SRRM4, SRSF1, SRSF4, SRSF6, SRSF9, SSBP1, SSR1, SSRP1, STAP1, STARD6, STIL, STK17A, STK26, STK32B, STK4, STOML1, STX2, SUCLG1, SULT1C2, SULT4A1, SVIL, SYNCRIP, SYNGR4, SYT7, TACC3, TACSTD2, TANK, TAP2, TARP, TBC1D10A, TBC1D16, TBC1D24, TCEANC2, TCHH, TCP1, TDO2, TECR, TEF, TENT4A, TEX13A, TEX15, TFAP2A, TFG, TFPI, TGFB1I1, TGFBR1, TGIF1, THRSP, THSD7A, TIAL1, TIMM8A, TIPARP, TK1, TLN2, TLR2, TLR3, TLR8, TM2D2, TM4SF1, TM7SF2, TMCC3, TMED2, TMED3, TMED9, TMEM119, TMEM237, TMEM45A, TMEM70, TMT1A, TNC, TNFRSF10A, TNFRSF10B, TNFSF11, TNFSF12, TNFSF13B, TNIK, TNK2, TNKS2, TNNC2, TNPO3, TNRC6A, TOB1, TOM1L1, TOMM70, TOR1AIP1, TP53I3, TP63, TPP2, TPSAB1, TPX2, TRA2A, TRAF4, TRAIP, TRAP1, TREM1, TREM2, TRIB2, TRIM16, TRIM21, TRIP13, TRPM1, TSG101, TSPAN32, TTC39B, TUBA1A, TUBB2A, TUBB3, TUBB4B, TUFT1, TWF1, TYRP1, UBE2A, UBE2D1, UBE2D3, UBE2G1, UBE2K, UBXN7, UCK2, UGCG, UGP2, UHRF1, ULBP2, UPF3A, UPP1, UROS, USP18, USP4, USP54, USP9X, UTRN, VASN, VDAC1, VDR, VEGFA, VEGFC, VEGFD, VIM, VIPR1, VMP1, VPS28, VPS4A, VTI1B, WARS1, WDHD1, WDR43, WDR83OS, WEE1, WHR1, WNT1, WNT11, WNT8A, WSB1, WT1, WWC1, WWP1, XAF1, XRCC3, XRN2, YARS1, YWHAE, ZBED6, ZBP1, ZC2HC1B, ZC3H13, ZC4H2, ZDHHC4, ZFP1, ZNF146, ZNF200, ZNF32, ZNF367, ZNF395, ZNF467, ZNF518A, ZNF600, ZNF804A, ZSCAN18, ZSCAN25, ZWINT, ZXDB

Column: ADVS-8-2101458-s013.xlsx-S_Table_8_3_GSE21032-Unnamed_65
Caption: Supporting Table 8.3  Click here for additional data file
Genes (1354): A2ML1, ABAT, ABCC8, ABCD3, ABCE1, ABHD17C, ABHD3, ABHD6, ABI3BP, ABLIM1, ACADL, ACCSL, ACLY, ACOX1, ACP1, ACP5, ACRV1, ACSBG1, ACSL5, ACTN3, ACTR1B, ACTR3, ADAM23, ADAM9, ADAMDEC1, ADAMTS17, ADAMTS3, ADAMTSL2, ADAMTSL5, ADCK2, ADCY1, ADCY7, ADD1, ADH1C, ADM, ADRA2A, ADRB2, ADSS2, AFAP1L1, AFF3, AFF4, AGMO, AGT, AGTRAP, AHCY, AHNAK2, AIMP2, AIP, AIPL1, AK7, AKIRIN2, AKR1B15, AKR1C2, AKT1, AKTIP, ALAS1, ALCAM, ALDH1A1, ALDH1A3, ALDH3A2, ALDOA, ALDOB, ALG8, ALK, ALKBH2, AMD1, ANAPC16, ANGPTL1, ANKRD28, ANKRD46, ANKRD55, ANKS1A, ANP32E, AP1M1, AP2A1, AP3D1, AP5M1, APCS, APEX2, APOL2, APOL3, AQP3, AQP8, AR, ARF1, ARF6, ARHGAP10, ARHGAP18, ARHGAP45, ARHGDIA, ARHGEF1, ARHGEF12, ARHGEF2, ARHGEF6, ARL4C, ARL6IP5, ARNT, ARPP19, ARSJ, ASB9, ASCL2, ASGR1, ASPH, ASS1, ASTN2, ATF1, ATP10D, ATP2B2, ATP5F1E, ATP5MC1, ATP5MG, ATP5PB, ATP6V0B, ATP6V1B1, ATP6V1C1, ATP6V1D, ATP6V1G2, ATP8A1, ATXN1, AURKA, AURKB, B3GALT4, B3GAT1, B3GNT7, B4GALNT2, B4GALT3, BAD, BATF, BAZ1A, BBLN, BBS7, BBX, BCKDHA, BCL2, BCL2A1, BCL2L1, BCL2L11, BCL7A, BDH2, BDNF, BHLHE23, BHLHE40, BICRAL, BID, BIK, BIRC3, BLM, BLNK, BLOC1S6, BMP8B, BOLL, BRD8, BRIP1, BRMS1, BRWD3, BTAF1, BTG1, BTN3A3, BUB1B, BUD23, C14orf93, C1GALT1C1, C1R, C2CD4C, C2orf69, C4B, C4BPA, C5orf22, CAD, CALCA, CALM2, CALM3, CAMK2B, CAMKK2, CAMSAP2, CANT1, CANX, CAPRIN1, CAPZA1, CARD8, CASP1, CASQ1, CAST, CAV1, CBLC, CBLL1, CBR3, CBX3, CBX7, CCDC92, CCL2, CCL20, CCL22, CCL4L2, CCL7, CCN1, CCN2, CCN4, CCN5, CCNA2, CCNB2, CCNC, CCNE2, CCNF, CCNG2, CCR1, CCR2, CCR5, CCRL2, CCT5, CCT8, CD2, CD247, CD34, CD48, CD63, CD69, CD7, CD70, CD86, CD9, CD93, CD99, CDC20, CDC25A, CDC42, CDC6, CDC7, CDH1, CDH13, CDH3, CDK1, CDK11A, CDK12, CDKN1A, CDS1, CEACAM6, CEBPZ, CELA3A, CENPF, CENPN, CEP112, CEP15, CEP295, CEP350, CEP55, CEP57, CERS6, CES2, CFHR4, CFI, CFLAR, CGA, CHAD, CHCHD7, CHEK1, CHKA, CHMP2A, CHRM2, CHRNA3, CHST6, CHSY1, CIB2, CIDEC, CKAP4, CKS2, CLCN4, CLDN11, CLDN3, CLEC5A, CLIC4, CLMN, CLN5, CLOCK, CLTC, CLU, CNOT3, COA1, COIL, COL10A1, COL11A1, COL24A1, COL4A2, COL4A5, COL5A1, COL6A3, COL7A1, CORO1A, CORO2A, COX17, COX5A, COX6C, CPEB1, CPEB4, CPLX1, CPNE5, CPQ, CPSF2, CPSF3, CPT1A, CR1, CR2, CREB3, CREB5, CREBBP, CRIM1, CRP, CRY2, CRYAB, CSF2, CSF2RA, CSNK1G3, CSNK2A1, CSNK2A2, CSRNP3, CTRB1, CTSB, CTSC, CTSG, CTSH, CUL1, CUL4A, CX3CL1, CXADR, CXCL10, CXCL11, CXCL12, CXCL2, CXCR4, CYB5B, CYCS, CYLD, CYP2W1, CYRIA, CYSTM1, DAAM1, DAD1, DAG1, DAPK1, DBF4, DCP2, DCTD, DCXR, DDB2, DDIT4L, DDN, DDO, DDR2, DDX17, DDX52, DECR2, DEDD, DEFA6, DEFB105A, DGCR6, DHCR7, DHFR, DHRS2, DHX33, DIDO1, DIS3, DKK1, DLL1, DLL4, DLX4, DMTF1, DNAJC1, DNM3, DNPH1, DNTT, DOK4, DPYSL3, DSCC1, DSP, DUSP1, DUSP5, DUSP6, DYNC1LI2, DYNC2I2, DYNLT1, E2F2, E2F7, E2F8, EBP, ECH1, ECI1, ECM1, ECT2, EEF1G, EEIG1, EFEMP1, EGF, EGLN1, EHMT2, EIF1, EIF3A, EIF3F, EIF3K, EIF4A1, EIF4G3, ELANE, ELF1, ELL, ELL2, ELOVL5, EMCN, EMP1, EMP2, EMSY, ENC1, ENDOG, ENO1, ENOPH1, ENPP2, EPB41, EPB41L3, EPO, ERBB2, ERCC5, ERG28, ERGIC1, ESD, ESPL1, ETHE1, ETV5, EVI2A, EVL, EXOC7, F11R, F2RL1, F2RL2, F3, FABP5, FAM13B, FAM3C, FASLG, FBP1, FBXL5, FBXO2, FBXO36, FERMT2, FGF19, FGF6, FGFR2, FKTN, FLNC, FLRT3, FMO1, FOS, FOXE3, FOXL1, FOXM1, FOXP4, FRZB, FST, FTO, FUBP1, FXR1, FYB1, FZD7, FZD8, FZD9, G6PC1, G6PD, GAB1, GABPB1, GABRR2, GADD45A, GADD45B, GALK2, GALNT6, GAPDH, GART, GAS1, GATA3, GATA4, GATAD1, GCGR, GCH1, GCNT1, GDAP1, GDF15, GEMIN7, GFOD1, GGA3, GHSR, GIGYF1, GINS2, GIPC2, GJB1, GK, GLB1, GLDC, GLS, GLUD1, GMNN, GNA11, GNA12, GNA13, GNAQ, GNAS, GNB1, GNG11, GNG13, GNG2, GNG5, GNPNAT1, GNS, GOT1, GPAA1, GPAM, GPC1, GPC5, GPER1, GPR22, GPRIN3, GPX4, GRB10, GRHPR, GRM3, GRSF1, GSC, GSDME, GSE1, GSTM2, GTF2H1, GYS1, H2AC6, H2AZ1, H2BC17, H2BC21, H2BC9, H3-3B, H3C15, H4C13, H4C2, HACD3, HADHB, HAPLN1, HBG2, HCLS1, HDAC1, HDAC11, HERC6, HEXIM2, HGH1, HGS, HIBADH, HIF1AN, HIGD1A, HILPDA, HIP1R, HLA-A, HLA-DMB, HLA-DPA1, HLA-DQA1, HLA-DQB1, HLA-DRB1, HLA-F, HMGA1, HMGB1, HMGN2, HMMR, HMX1, HNRNPA1, HNRNPM, HOXA5, HOXB2, HOXB3, HOXC13, HOXD4, HPS5, HRCT1, HSD17B1, HSD17B12, HSPA12A, HSPA5, HSPD1, HSPE1, HTRA1, HTT, ID2, ID4, IDO1, IDS, IER3, IFI27L2, IFI44, IFNA1, IFNA10, IFNA5, IFNA7, IFNA8, IFNAR1, IGF1, IL17D, IL17RA, IL1R1, IL1RAP, IL23R, IL3, IL6, IL7R, IMPDH2, INO80B, INSIG2, INSL3, INSL6, IQGAP1, IQGAP2, IRAK1, IRF2, IRF2BP2, IRS2, ISG20, ISL1, ITCH, ITGA7, ITGAM, ITGB3BP, ITGB8, ITIH3, ITIH5, ITM2C, ITPKA, ITPKB, JADE1, JAGN1, JAKMIP1, JARID2, JHY, JUN, KBTBD2, KCNH3, KCNJ11, KCNK12, KCTD11, KDELR2, KDELR3, KDM4B, KIAA0513, KIAA1549L, KIF14, KIF18B, KIF22, KIF23, KIF2C, KIF5B, KIFC1, KIT, KLF9, KLHDC9, KLHL15, KLK7, KLRG1, KNTC1, KPNA4, KRAS, KRCC1, KRIT1, KRT16, KRT19, KRT2, KRT5, KRT8, KRT81, LAMB4, LARS1, LASP1, LAT2, LCN2, LCP2, LDAF1, LDHA, LDLRAD4, LEF1, LEFTY2, LEPROT, LEPROTL1, LGALS3, LIG1, LIMA1, LIMCH1, LIME1, LIN37, LIPC, LIPT1, LMOD1, LOXL2, LPAR6, LPO, LRG1, LRPAP1, LRPPRC, LRRC59, LSM1, LST1, LTA, LYPD1, LYPD3, LYPLA1, LYVE1, LZTR1, MACROD2, MACROH2A1, MAFF, MAGED1, MALSU1, MAMDC2, MAN1A2, MAP1B, MAP2K3, MAP2K4, MAP2K5, MAP3K1, MAP3K11, MAP3K12, MAP3K14, MAP3K7, MAPK3, MAPK6, MAPK9, MAPKAPK3, MARCKS, MAX, MB, MBD1, MCHR1, MDH1, MED14, MED15, MED22, MED4, MEF2A, MET, METTL26, MEX3D, MGST1, MLST8, MLX, MLXIPL, MMP16, MMP19, MPPED2, MPV17, MREG, MRI1, MRPL13, MRPS18A, MS4A4A, MSH3, MSH5, MSI1, MSR1, MT-CO3, MTDH, MTF2, MTMR1, MTSS2, MTUS1, MUC1, MUC16, MVP, MX1, MYBL1, MYC, MYCN, MYH15, MYH6, MYO10, MYO18A, MYO1E, MYO1G, MYO5C, NAA15, NAA25, NAA50, NACA, NAIP, NASP, NBR1, NCEH1, NCOA3, NDC80, NDUFA8, NDUFB1, NDUFB6, NDUFS2, NDUFS3, NDUFS5, NDUFV1, NECAB1, NECTIN2, NEIL1, NEMF, NET1, NEUROG2, NFATC2, NFIB, NFIL3, NFKB1, NFKBIA, NFKBIZ, NFYA, NGFR, NIBAN1, NID1, NID2, NIPSNAP3B, NME5, NME7, NMUR1, NOAZFP, NOL7, NOP10, NPHP3, NPL, NPM1, NPNT, NPPA, NPTX2, NPTXR, NQO1, NQO2, NR1H4, NR2F2, NR4A1, NRAS, NRG1, NRGN, NRIP1, NRXN2, NT5C2, NTF3, NUAK1, NUCB1, NUDT6, NUMA1, NUP107, NUP50, NUP85, NUP88, NUSAP1, OCEL1, OCLN, ODC1, OFD1, OLFM1, OLIG2, OPA1, OPLAH, OPN1MW, OR52I2, OR7G3, ORC5, OSMR, OTUD4, P2RX4, P2RY14, PAICS, PAK3, PAK5, PALM3, PALS1, PARP1, PAX6, PAX8, PBX3, PCBP1, PCDHB11, PCLAF, PCNA, PCP4, PDCD1, PDCD10, PDCL, PDE1A, PDGFA, PDGFB, PDGFRA, PDK4, PDLIM5, PDPK1, PDXDC1, PDZRN3, PECAM1, PEDS1-UBE2V1, PEG10, PEG3, PEX26, PFN2, PGD, PGP, PHACTR1, PHKA1, PHKG1, PHLDA3, PIF1, PIK3C3, PIK3CA, PIK3CD, PIK3CG, PIM2, PIP5K1C, PIPOX, PKP4, PLA2G12A, PLA2G2E, PLA2G4A, PLA2G4E, PLAAT3, PLAAT4, PLAC8, PLCB1, PLCD1, PLCL2, PLD3, PLK1, PLK2, PLK3, PLK4, PLPP3, PLS3, PLTP, PLXNC1, PMAIP1, PNLIP, PNP, POLE2, POLG, POLR2B, POLR2J, POLR3K, POU2AF1, POU3F2, POU5F1, PPARGC1B, PPIA, PPIB, PPIC, PPP1CC, PPP1R10, PPP1R15A, PPP2CA, PPP2R2A, PPP2R5C, PPP2R5D, PPP3CA, PPP3CB, PPP3R1, PRDX6, PRELID3B, PRIM2, PRKAB1, PRKAB2, PRKACA, PRKAR2B, PRMT5, PROM1, PRPF19, PRR15L, PRRG4, PRX, PSEN1, PSMA2, PSMB10, PSMB2, PSMB4, PSMC2, PSMC5, PSMD1, PSMD2, PSMD4, PSMD5, PSMD6, PSMD9, PSME1, PSME4, PSMG1, PSTPIP1, PTBP3, PTEN, PTGS2, PTHLH, PTN, PTPRN2, PURA, PUS1, PYCR1, PYCR3, QPRT, RAB11A, RAB3GAP1, RAB4A, RAB8B, RABGAP1L, RABGGTB, RAC1, RAC2, RACGAP1, RAD51AP1, RAE1, RAF1, RALBP1, RALGPS2, RAN, RAP2B, RAPGEF3, RASA1, RASD1, RBBP4, RBFOX1, RBL1, RBM6, RBMS3, RBP1, RDH11, RDH12, RDX, RECQL4, RET, RETNLB, RGCC, RGL1, RGMA, RGS2, RGS4, RHCE, RHOG, RHOQ, RHPN2, RMND5B, RNASE1, RNASE7, RNF126, RNF13, RNF6, ROGDI, RPE, RPL12, RPL19, RPL27, RPL27A, RPL31, RPL37A, RPL4, RPL7A, RPLP2, RPN2, RPRM, RPS10, RPS27A, RPS28, RPS6, RPS6KA1, RRAGA, RRM1, RRM2, RSAD2, RSU1, RTN4R, RUFY3, S100A2, S100A4, S100A6, S100A9, S100P, SAA1, SAMD4A, SAMD9, SBF1, SC5D, SCARB1, SCG5, SCRIB, SEC13, SECISBP2, SELPLG, SEMA3C, SERAC1, SERP1, SERPINA6, SERPINC1, SERPINE2, SF3A2, SF3B5, SFRP1, SFXN3, SGO2, SGSM1, SH2B3, SH2D4A, SH3BGRL, SH3GL3, SHC1, SHC3, SHF, SHMT1, SIAH1, SIGIRR, SIGLEC1, SIGLEC5, SIK1, SIRT6, SIX4, SKIC8, SKP1, SLA, SLC16A3, SLC16A7, SLC17A5, SLC1A4, SLC22A3, SLC23A2, SLC24A5, SLC25A38, SLC27A2, SLC27A5, SLC2A3, SLC30A9, SLC38A4, SLC39A14, SLC47A2, SLC4A2, SLC4A7, SLC5A3, SLC5A5, SLC6A4, SLC6A6, SLC7A11, SLIT3, SMAD1, SMAD3, SMARCA2, SMOX, SMU1, SMYD3, SNAI2, SNED1, SNRPE, SOD2, SORBS2, SORL1, SOS2, SOSTDC1, SOX4, SPAG6, SPARC, SPHK1, SPINT2, SPIRE1, SPON2, SPOUT1, SPP1, SPP2, SPRED1, SPRR1A, SPRY4, SPTAN1, SQSTM1, SRC, SRD5A1, SREK1IP1, SRGN, SRM, SRP72, SRPX2, SRSF3, SRSF5, SRSF7, SSB, SSPN, SSX2IP, ST14, ST6GAL1, ST8SIA4, STAR, STARD7, STAT1, STAT2, STK17A, STK3, STOM, STRA6, STX16, SUCLG1, SULT1C2, SULT2B1, SYTL1, TAC1, TACC2, TACC3, TAF6L, TAL1, TAPBP, TARDBP, TARP, TAX1BP3, TBC1D8, TBC1D9, TBC1D9B, TBX20, TBX3, TCF12, TCF3, TCF4, TCF7, TERT, TFAP2D, TFDP1, TFDP2, TFPI2, TGFA, TGFB1, TGFB2, TGFB3, TGFBR1, TGFBR3, TGM2, TH, THOC6, THSD1, THUMPD3, TIMM17A, TIMM23, TJP2, TK2, TLR2, TM6SF2, TMED5, TMEM140, TMEM156, TMEM164, TMEM167A, TMEM234, TMEM268, TMEM39B, TMF1, TMSB4X, TNC, TNF, TNFRSF25, TNFRSF4, TNFSF10, TNIP2, TNNI1, TNNT3, TNPO1, TOB1, TOM1L1, TOMM20, TOMM40, TOP2A, TOPBP1, TP53, TPD52, TPD52L1, TRAF1, TRAF4, TRAF5, TRAF6, TRAPPC4, TRAPPC8, TRAPPC9, TRAT1, TRIM13, TRIM16, TRIM25, TRIM39, TRIM52, TRIM8, TRIO, TRMT11, TRPM4, TSACC, TSC2, TSHZ1, TSPAN17, TSPAN8, TTC3, TTF2, TTLL7, TUBG1, TUBGCP2, TULP4, TUSC2, TWF1, TXNIP, TXNRD1, TYMS, TYROBP, UBA52, UBD, UBE2D2, UBE2H, UBE2N, UBE2S, UBR4, UCP2, UGT1A9, ULBP1, UNC13B, UPF1, UQCRB, UQCRFS1, UROD, USP18, USP7, UTP3, UXT, VAV1, VAV3, VCAN, VIPR2, VRK2, WDHD1, WDR19, WDR37, WDR46, WDR7, WFDC2, WNT1, WNT7B, WTAP, WWC1, XAGE3, XBP1, YARS1, YWHAG, YWHAZ, ZBTB18, ZBTB22, ZCCHC12, ZDHHC20, ZEB2, ZFP14, ZFP36L1, ZFR2, ZFYVE21, ZMAT3, ZMIZ1, ZMYM2, ZMYM5, ZNF185, ZNF250, ZNF416, ZNF438, ZNF519, ZNF532, ZNF561, ZNF587, ZNF654, ZNF770, ZZEF1
